Paper: PMC4309667
Gene lists read by software from the paper's tables and supplementary files (Rummagene). Names were converted to human gene symbols, whatever the organism studied; row order is not kept.

Column: emmm0007-0042-sd8.xls-FA_WT_UP-Unnamed_4
Caption: in wild-type mice: (338 versus 397 up-regulated and 337 versus 441 down-regulated, Fig7B and **Supplementary Table S2**)
Genes (377): CLIC1 PPL ELL PRKCH IRS2 ERCC1 BAG6 SLC22A23 ATP6V0A2 CYSRT1 MAP1LC3B SRM SDCBP2 NFKBIA NDE1 XKRX SPSB3 XPR1 GNMT ADRM1 NT5C3A NEU2 FNTB GAS2L1 RAMP3 STX17 MRPL14 ACSL3 PALMD AMOTL2 CADM1 IVL SLC7A6 ASB13 GLRX BTBD3 CSNK1E ATP6V1C2 GRAMD2B TAF10 CHGA MAPK6 SPSB1 NDOR1 REEP4 INSIG2 HM13 PNPLA8 IL36RN PNPLA2 SDF2 SNX1 ISYNA1 LIPK FIS1 MT1E SESN1 ASB2 LURAP1L CLIC4 GM2A GET4 ZYX COQ8B TJAP1 DKKL1 UBE2K MFNG CLIP1 KCNC4 C19orf53 IFI30 TMEM54 USP2 MGLL VPS37B LMBR1L PPP2R2D BMP1 GAS7 TSC22D3 TMC6 SERINC3 PLCXD1 GADD45G KLK11 TREX2 NFATC1 SH3GL1 CALML3 FFAR4 SIK1 RASSF1 SMARCA4 TMPRSS2 ZDHHC13 ARL8A ACOT8 IL1A TFAP2A ALOXE3 KRT23 PLIN3 TRNP1 TMEM229B DCAF4 SUPT3H ADORA1 TRIP12 C1QA CD63 SCYL3 OTUD5 ABHD2 ARC CEBPB MED8 AP1M2 GADD45A AIFM2 AATF GRAMD4 HACL2 PTPN14 TTPAL WIPI2 RNF185 IL17RD ATG2A SAMD8 NCCRP1 ADH1C AVPI1 XDH TPPP3 GPR146 TG EPS8L2 CASKIN2 MSI2 ASPRV1 ODC1 SOCS2 C5orf46 GIPC1 C2CD2 ACSM3 CLOCK NHERF1 SERPINA3 H2BC5 ANXA5 CES4A FUOM NUP50 PRODH CRELD2 RUSC2 CHIC2 EIF5 CORO1B UPF3A THEM5 DDIT4 LCE1E CDKN1A TANGO2 SCNN1B FKBP5 CDC42EP5 SEC63 RNF222 TLE6 VASN H2BC13 BLMH PLCG2 TEAD4 SMPD3 PLIN5 CPA4 RNF208 TOB1 RASSF5 SUOX FAM53B RABGGTA ARIH1 HS3ST3A1 ARPC1A SEC61A1 H1-2 SPINK2 TMPRSS13 ETFB CCL27 ELOVL3 XPO6 UPF1 KIAA0232 SERINC2 ATP1B1 GABARAPL1 POR TMEM131 DNASE1L2 PLPP1 PORCN RGCC TUBB2B SLC35E4 KLK5 CYP26B1 ZFAND2B PRSS8 LRRC28 MANSC1 DCUN1D3 TEX2 LY6E DDX28 IL18 NMB C1QB NSFL1C TRAFD1 FLAD1 MPO KLK6 ST14 ACTG2 SNX10 MICOS13 CLPP RBMS1 LRBA EIF4EBP2 VDR FBXO31 GJB4 ELOVL1 PLK3 SCIN LYPD5 C15orf62 PAPLN ARPC4 RELN IL10RB TGM2 C1QC AADACL4 SLC30A1 REPS1 COBL YIF1B TEX264 YPEL3 ELOVL7 CEBPA HDGF CLK3 MAP3K6 SYF2 TMEM40 FOXP1 ALDH5A1 PLAGL2 ACP7 TNIP1 GOLGA3 USP19 KLF13 PSAPL1 GDE1 HELB FURIN KCTD5 TMEM120A HBS1L LMTK2 ATP6V0D1 CYP27A1 DUSP1 SLC10A6 GCH1 MRPL17 SLC25A33 GOLGA7 SLC3A2 COPE UNC45A IP6K1 NUS1 GDPD1 MARK3 SNRK DUSP14 NUDCD2 ACOT7 GPT2 MTUS1 SGK1 ACADVL SELENOI CYP4B1 FBXO34 PDSS1 CRABP2 TBC1D8 GLUL CSRNP1 ANXA3 RPTN ESPN PRSS27 CASP14 SNX9 TMEM62 MAPK13 PDK4 MFN1 PPP1R15A MDK SRXN1 SLC1A1 FGF22 ATG9B KCTD20 GBA2 FAM3B UBN2 ALOX12B AGPAT1 VAMP8 TNS4 MID1 RNF11 KIAA1191 EMC8 FBXO4 SMAP2 HILPDA RAB24 SDR9C7 OVOL1 INTS11 TPRN TENT5B PPA1 HEXB CALCOCO1 AQP3 NPLOC4 BLTP3B HMOX1 EPN3 SQSTM1 LY6D KRT80 TP53INP1 VWA2 ITPKC CYP2B6 ATOSB PTRH1 ANGPTL4 ARPC5 DNAJB9 SH3TC2 HLA-B YOD1 SGPP2 TMED3 CITED2 SIDT2 TLCD4

Column: emmm0007-0042-sd8.xls-FA_WT_DOWN-Unnamed_4
Caption: in wild-type mice: (338 versus 397 up-regulated and 337 versus 441 down-regulated, Fig7B and **Supplementary Table S2**)
Genes (422): RNASE6 TIMM21 NFIC RB1 LMO4 PSAT1 RPA3 GORASP1 PRDX4 POLD1 ELP2 NUP85 FARSB CDKL2 NTPCR RBMS2 SVOPL COL16A1 PITHD1 SRSF1 MBNL1 CSTF2 CCDC126 ARHGAP44 SACK1F MCM5 GAB1 COMMD10 THY1 BMPR1A EPN2 SCOC RPS5 TMEM109 HINT2 ALOX12 FEN1 SLC39A6 COA6 SH3GL2 NKAP HIRIP3 RPL39 TRAF3 AGRN CD74 ZFP41 HMGXB4 GPT NUAK1 LBR RGS9BP ERLIN2 CACHD1 GPN1 PNRC2 CLCA1 NUDT16L1 SLC1A3 HLA-DRB1 KATNBL1 LSM5 RAB8B NASP MEIS1 ASNS ST8SIA4 KCTD12 PRCP HSD3B7 TWSG1 ZSCAN12 TMPRSS7 SERTAD4 NRARP TRIM32 CCDC27 FLOT2 MCM6 LIG1 ELL3 CEP19 FKBP9 CCND1 MGST3 ATG5 AAGAB PSMB9 AXIN2 SUCNR1 MMP9 SPRED1 USP22 PPIL3 YWHAQ HSBP1 KDM4B ZRANB2 C3orf70 PLA2G15 RAB28 IL13RA1 IL6ST NUDT19 JPT1 PPP6C ZFP36L1 MCM4 ARMCX1 HLA-DQB1 PRICKLE1 GPC1 P2RY1 LIMD1 AHNAK CNOT2 TMEM14C STAT1 SS18 TUBB2B RPLP0 PSMB10 MTA2 EXOSC7 PIP4P2 TUBB EML1 GSTA5 HS3ST6 NUP133 PAPSS1 SLC35B2 LEFTY1 PPM1F FAM3C HAP1 ARHGEF19 LYPD2 PARK7 NUCLEOLIN EPB41L3 SDC2 POLR3G MFSD1 PROM2 CXADR HCAR2 SFXN1 FERMT1 MTCH1 POLR3K ITPRID2 TSPAN7 HAT1 THBS2 SLF2 RPL38 SUZ12 WWC2 ADGRE1 PLCH2 NCEH1 MRPS31 NKD2 RPAP1 IL15 PCYOX1 E2F1 IGSF9 CD81 RPA1 ARHGAP12 ATMIN ARG1 TFRC SRP9 COPS3 CIBAR1 ANTXR1 MOCOS CLCA2 EEF1G CTNNAL1 ATP5IF1 ABTB3 ITGB5 NCAPD3 PARP14 HLA-DMA APEH GATA3 MYCL SUMO1 DENND2B SRI GPHA2 SLIRP WLS FUT8 IVD ZNF90 PSKH1 MAOB COL7A1 XRCC6 COL23A1 ATM PRKCB PAIP2B ILF2 CRYL1 PRKAG2 CCDC174 SMTN SMAD1 RFC2 PARP1 NDUFV3 TUBGCP2 IL33 EXTL2 DRAM1 MTRES1 AFTPH PAFAH1B3 ADAM23 TNFRSF18 CDK2 SMIM19 MAN2A1 MOK THYN1 RFC1 ACBD4 PYGL ZFTRAF1 SRSF9 RREB1 GUSB GNA14 HLA-DMB SFRP1 DHODH TIMP3 SETD6 CYSLTR1 ARHGEF4 UBAC1 PYCARD SQLE RAI14 GRHPR RPS21 IFT172 PDPN CX3CL1 DMWD MSH6 TUBA8 GLO1 SMIM1 PDGFA PTN IRF1 MBNL2 CIITA CUTC PSIP1 PPP2R5E EMP1 TSPAN14 FFAR2 FZD10 NAV1 TTC3 SLC25A38 TRIM26 ADGRB2 PAOX TCTN3 ARHGDIB HVCN1 PTPRO STARD4 ICAM1 ZNF579 TAMM41 ABR UBA7 IFI27 MAGED2 NUDT18 TNFAIP8 SF3A3 TMX4 RABGAP1 LRP4 CYLD CSNK1G2 GALNT1 BAG1 ARPC1B ATP1B3 HTATIP2 NIPA1 CTNNA1 COL17A1 OAT PTPRE PYCR2 MED23 SSX2IP NICN1 PRMT2 CEP15 PYY XCL1 RFC4 SIVA1 ANKMY2 ILF3 AXL MAPKBP1 C2 DCAF7 IGFBP3 ACER3 CD99L2 RSPO3 DLG2 IRF2BP1 NSUN4 TRIB2 RAB3D ZC2HC1A HLA-DQA1 MKRN2 RAB18 ACSS2 MIPEP RRAS ZBTB22 EIF2AK2 ZNF76 BLOC1S5 TMIE NOTCH1 USP20 PLXDC1 CYB561A3 SVBP NCF4 STAMBP RIC8B PIK3C3 LAMTOR1 KRT17 PRKRA CANT1 DBP GJA1 AAMP WDR47 FGFBP1 NAGK NFAT5 GNL1 AGFG2 LANCL1 FDPS LAMP2 SORL1 COTL1 DCTD ERG28 POGLUT1 CAPN5 CEP78 PSMC3IP TSEN34 ABHD14B SLITRK6 CD109 PRMT1 C1orf21 SAE1 FRK DBI RAB32 HEMK1 LARGE2 HDAC2 ACER1 ARSB SIRPA SENP7 MED30 RMC1 GINS4 PRIMPOL CORO1A DCTPP1 SH3RF2 CAVIN3 RRAGC CSGALNACT1 SERBP1 EXOSC8 DAGLB PPP3CB TEF DOK4 COLGALT1 CDT1 TPD52L2 LAMTOR4 FAS PARL PLEKHA2 ALDOC IFITM2 PANX1

Column: emmm0007-0042-sd8.xls-FA_REDD1_UP-Unnamed_4
Caption: in wild-type mice: (338 versus 397 up-regulated and 337 versus 441 down-regulated, Fig7B and **Supplementary Table S2**)
Genes (324): DCP1B KLK11 LRRC49 HBS1L FBXO31 IP6K3 ARL8A GADD45G SERPINA3 AP4B1 PORCN IRF3 SERPINB6 LEMD2 EFNA1 MAB21L4 F11R KLF2 UAP1L1 DEGS1 TECPR2 ATP1A1 CYP2B6 GLUD1 VDR ARL4D ERRFI1 YPEL3 CSRNP1 FRRS1 RRAS2 ZNF32 ANXA5 ABTB1 SLC22A23 PRR15L BMP1 CLDN1 TRIM33 RBP7 SLC46A2 SLC6A6 PTPN22 FHL1 IRAK2 GALT PAPLN ANXA11 KLF9 UQCC2 NT5C3B C1QB TANGO2 TSEN15 SPSB1 VPS37B C1QC LGMN KCTD20 PTPN14 MAPK13 RNF208 FAM3B GALNT2 CHDH SH3YL1 NSFL1C PHETA1 LETM1 CBLB CITED2 NFATC1 AMBRA1 EIF4E3 PRR14 TUT1 ENPP1 PNPLA2 TRAF3IP2 IPMK IL18R1 SEC11A XDH ITPKC TMOD4 CXXC1 HNRNPH1 ARFGAP3 FUOM CSNK1E KIAA0513 DDB1 NCCRP1 RANBP10 AMOTL2 CLN3 TRIM39 VWA5A KHNYN DEPP1 ADM TEAD4 CYP27A1 CCDC181 PHKA2 MLLT11 TLE6 PRMT7 OSMR DOC2B HPGD LTV1 DNTTIP1 ERCC5 CAMK2D TGFBI ALOXE3 MPIG6B FURIN ABHD2 VEGFD PDK4 DPM2 TBC1D2B SPSB3 USP54 SEMA5A GM2A DDB2 IL20RA EVI5 SLC43A2 GOLGA3 RPN2 LURAP1L PACS2 SYCN TMEM185B GBA2 LGI3 WNK1 KLHL26 ACSL3 TBC1D17 ZNF326 CYP2A13 NAA38 SLC29A1 VEZF1 CSNK1D TRNP1 CD63 ADORA1 CLIP1 TMPRSS13 USP2 ARL3 TGIF1 MTUS1 RASL11B PDGFRL ZNF212 OPLAH EIF4EBP1 BAG3 H1-2 ATG9B EPS8L2 TJAP1 BCAS3 ADH1C NRF1 HTRA1 ATP6V1C2 IRX3 APRT GPNMB ACP7 LRIG3 CYP4B1 DLL1 JADE1 SMPD2 TGFBR3 CCDC120 HR SEMA7A PFKFB4 BMP3 ZYX TEC CDO1 GSTO1 CADM1 BAG4 MLLT3 SLC6A4 DGKG ARHGAP25 ELL SUN1 MT1E PELI2 PPP2R2D GLG1 RAB11FIP5 HS3ST3A1 PTTG1IP DLK2 BCL11A SGK1 BMPR1B TEPSIN TRAFD1 IVL TMC7 PRPS1 GADD45B IL6R OTUD5 POR BRD2 SCNN1B TAF9B FXYD4 MICAL1 ZXDC KLK3 DAP SNX1 PLIN3 EIF1B GSPT2 SGF29 ARC SMARCD3 GABARAPL1 PLCXD1 PIK3CA NEDD4L PLK3 PNPLA7 HACL2 NDE1 AUP1 CNPPD1 GUCD1 SPINK2 ZCCHC8 MMP14 GTPBP2 LAMB3 VAMP1 ASB13 DNAJB9 RPAIN RUSC2 PSTPIP1 ATOSB TNS4 NEK3 KCNJ15 RPS6KA1 CHMP3 MAP3K6 SETDB2 MAP1LC3B FTH1 IRS2 SNRK CNOT2 GNL3 CAV1 BLTP3B SMAP2 SH3TC2 WDR74 GEMIN4 NSMCE1 ARHGEF3 LMTK2 FBXO34 RGCC GRIP1 GNE SCIN PALMD RAMP3 MED12 TMEM150A AQP3 STK11IP CLIC4 TOM1L2 DMAC2 LIMS2 LAMA1 IL11RA CYP26B1 PPP1R15A SLC7A6 TBK1 TP53BP2 PLA2G7 TMPRSS2 SLC10A6 UNC45A ANXA3 SESN1 BCL2L11 DUSP14 CCL27 REPS1 MFN2 TP53INP1 IL22RA2 B4GALT1 EXD2 BABAM2 OVOL2 RGL2 C1QA LYPD1 REEP4

Column: emmm0007-0042-sd8.xls-FA_REDD1_DOWN-Unnamed_4
Caption: in wild-type mice: (338 versus 397 up-regulated and 337 versus 441 down-regulated, Fig7B and **Supplementary Table S2**)
Genes (308): KRT79 GRHPR PCYOX1 SH3RF2 PPIL3 RPS3 SPRED1 ABHD14B PTPRS MRPS16 NDUFV2 NUDT16L1 COL16A1 TTC3 TIMP3 TRIB2 SSBP3 CEP19 LBR HS3ST6 TFRC SPCS1 DAB1 TMEM254 CORO1A ERLIN2 KCTD12 DCXR PAIP2B TNFAIP8 SCP2 AR MSMO1 FIS1 RPL12 PHPT1 DYNLT3 KATNBL1 LSM5 C14orf119 NCEH1 DAGLB MGST3 COG6 NXT1 MYADM IL15 SPINK4 HDAC3 NDUFS8 ITGAE UBA7 CX3CL1 FAM3C HLA-DQB1 SACK1F IFITM2 ALOX12 THBS2 FAHD1 JPT1 GATA3 HINT3 DSTN ALAD SNRNP25 SVOPL MICOS13 HLA-DMA PSMB9 ZC3H12D PAFAH1B3 DYNLT2B HLA-DRB1 TNFRSF18 NAV1 DBP HAVCR2 FLG2 PLCB2 STARD4 KCNK13 POLR3K RPL31 ESRRA RAB28 LEFTY1 CCDC126 HLA-DMB FHIT HEMK1 CAPN10 IGSF9 NDUFV3 NCF4 ADAM23 SACM1L PSAT1 ARSB COA6 PYCARD SSNA1 COQ2 RSPO3 GPT HLA-DQA1 PANX3 NKD2 DPY30 MOXD1 TYROBP COTL1 ITGB5 IQGAP1 ARL6IP1 KRT17 IRF9 GSTA5 FKBP4 GPRASP3 HCAR2 SLIRP GNAI2 TECR DPPA5 SCRN2 TSEN34 ALOX5AP HIGD2A CFAP57 USP20 CLCN3 ANPEP SUMO1 RAB25 LRP4 LAMP2 STAT1 MAOB FLOT1 PRXL2B RHOU COMMD5 MCM4 MAGOH CCND1 THYN1 RPL35 TMEM126A OAT DCTN4 LSM3 RB1 ABTB3 RPA3 NDUFB5 TMEM109 ACAA2 HSPE1 SS18 MAN2A1 TEX261 NT5E FA2H KYAT1 PLA2G15 ARHGEF19 LAMTOR4 RAB8B ELL3 CIITA PON3 SFRP1 COL7A1 RGS9BP PRKCB RPL38 FERMT1 SELENOS FDPS EPHX2 CCDC27 DLG2 DBI ARHGEF4 PSMB10 HAP1 ARPC1B PROM2 SMTN SOSTDC1 MMP9 PAOX CAPN5 CXADR AACS ACSS2 CLCA2 FAM111A ACLY CTU1 ZFP36L1 C18orf32 SLC52A3 IGFBP4 VKORC1 COP1 ABR SORL1 ARHGDIB TESC NOTCH3 LMO4 CETN3 SMIM1 ABI3 ERG28 MBNL2 GBP2 IRF1 RPL41 TUBB2B MVD SECTM1 GDPD2 TMEM205 EMP1 FZD10 PYGL C12orf57 PTN SOD2 TMEM97 IFI27 EPN2 ADGRE1 OAS1 SYNGR1 ACBD4 GSTM1 ITPRID2 ACOXL MT4 ACAD9 ARHGAP24 RPS27L RAMP1 C2 TMPRSS7 FKBP9 DNAJC19 RPS16 SUCNR1 CYSLTR1 GPHA2 VIM RPS13 UFSP1 EVI2A H2AZ1 SQLE PLCH2 GORASP1 SMAD1 PTPN18 HSP90B1 RPS19 MAGED2 PNPLA8 ILF2 EML1 CDC42 MYL6 MMP15 DHCR24 CD8B HYCC2 SIRPA FRK COMMD10 HDAC2 EIF2AK2 CD207 PDPN PRDX4 ACER1 THY1 MICU2 PIP4K2B GJA1 BLOC1S5 PRKRA MOCOS SDR16C5 PRDX2 NTAN1 ATG3 HEBP2 RPL23 CEP78 APOBR CDKL2 ATP5MF MED30 CD74 TSPAN7 FFAR2 RPL39

Column: emmm0007-0042-sd7.xls-REDD1_DOWN-Supplemental_Table_1_Differential_gene_expression_in_vehicle-treated_animals_REDD1_KO_vs_w_t_Downregulated_genes
Caption: genes were up-regulated and 23 were down-regulated in REDD1 KO compared to wild-type controls (**Supplementary Table S1**)
Genes (20): TOMM22 FGFR1OP2 ATM PLEKHA4 NT5C3A PDSS1 GCH1 TMEM87A POLR1F RPL29 ARL5A H2AJ POU6F1 PRKAG2 ATP2C1 ANG POP4 ATF4 AGPAT5 ADH7
